Paper: PMC13571582
Gene lists read by software from the paper's tables and supplementary files (Rummagene). Names were converted to human gene symbols, whatever the organism studied; row order is not kept.

Column: mmc1.pdf-3-AP1
Genes (6): CDC37 EGFR MRPL4 PIN1 POLRMT PPAN
